Paper: PMC5364026
Source: Rummagene, which extracts columns of genes from supplementary tables. Genes are given as human symbols even where the study used another organism, and not in the table's order.

Column: elife-22709-supp2.xls-peptidespectra-FDR_1
Caption: the SNX5 hydrophobic groove mutants, as evidenced by significantly different SAINT scores (Table 1, **Supplementary file 2**)  Summary of results from SNX5 affinity purification and mass spectrometry.Columns C-N show the number of peptide-charge state pairs (Num Pep/Charge) and columns O-Z show the sum of all peptide intensities (Intensity) for each protein detected in each biological replicate as indicated. Proteins are identified by UniProt accession numbers; entries with multiple UniProt accession numbers represent those identified by peptide sequences shared by multiple protein sequences.DOI: http://dx.doi.org/10.7554/eLife.22709.015
Genes (19): CIBAR1 HSPA4 ATP2A2 SNX6 SNX1 STUB1 SNX32 SNX5 TBC1D15 PCNT RRBP1 PGRMC1 HSPA4L MTFR1 IGF1R USP11 MLF2 HSPA6 SNX2

Column: elife-22709-supp1.xls-Supplementary_File_1-Gene_names
Caption: pipeline similar to our previous studies (Jäger et al., 2011a; Mirrashidi et al., 2015) (**Supplementary file 1**)  MaxQuant output for affinity purification experiments described in Figure 3.Files are organized by the ‘RawFile’ names and describe LC-MS/MS runs recorded from three biological replicates. The file names are as follows: mock interactions (RawFiles FU20160603-24, FU20160603-32 and FU20160603-02), WT SNX5 interactions (RawFiles FU20160603-22, FU20160603-26m, and FU20160603-04) SNX5Y132D interactions (RawFiles FU20160603-20, FU20160603-34, and FU20160603-06) and SNX5F136D (RawFiles FU20160603-18, FU20160603-28, and FU20160603-08).DOI: http://dx.doi.org/10.7554/eLife.22709.014
Genes (993): PRDX6 KRT77 PSMA3 ZNRD2 RPS19 SET DARS1 PDIA6 SSR4 RUVBL2 RPLP1 ATP1A1 SPDL1 CCT8 RPL6 TPM4 CSRP2 EIF3K HTATSF1 MYH9 S100A9 MBD3 PYCR3 GIGYF2 PFKFB2 CARM1 TRIM21 SFPQ CPVL IGF2R PDHB DUS3L CBR1 DCTPP1 AP3S1 ZNF773 SEC61B AIMP1 CDO1 EIF3G TPR CTSD MAD1L1 EWSR1 RNPS1 POLD1 CLTC LTBP1 SOD1 GATAD2A GNB1 THOC3 POLDIP3 EIF4B KRT5 RPS3A RPA1 SNRPC EIF3E EEF1E1 CHD8 IQGAP1 DYNLL1 LDHA ADSS2 DDX23 TCP1 NDE1 CCDC88A ZC3H4 MOB2 CNP PPP4C COPS5 GPHN SNRPF LSM14A GLUD1 PGAM1 SDHA URI1 RNF20 AK2 ROCK1 RIOK1 ELOC RPL13 RPL28 PRPSAP1 HSPA4L PSMD11 ACLY EIF3I KRT16 PKDREJ NASP AKAP9 MCM7 MKRN2 SP1 PSMD3 PPP4R3A RPL31 NEU2 GCC2 SMC3 IARS1 PRPS2 ATXN10 CSTB TRIM33 SNRPB LARS1 PRPF19 RPL38 MRPL47 GOLGA2 BSG TBCB ANKRD35 SNX32 TAGLN2 ATP2A2 PRDX2 DDX5 LIMD1 GGCT H4C1 DCTN4 RBM4 CALM1 ANXA6 EIF3C PSMA2 MTA1 PGRMC1 PAICS YWHAG COPS3 LSM4 PFAS ATP5F1C KLC2 TXNDC12 PCBP1 SLC25A5 DCAF8 KRT10 DYNC1H1 ARHGDIA PPP2R1A RAB3GAP1 AASDHPPT ARCN1 MRPS35 XRCC6 CLASP2 CFL1 ZNF510 SNRPD3 EZR PCNT CMBL LRRC59 UCHL5 DNAJC7 SSB H1-10 COPB1 PRMT5 HNRNPU RANGAP1 SLC25A13 MYCBP EIF3M CLIP1 CACYBP NAA10 RCN1 ACTR1A HAUS6 TXN TAB2 RBBP7 WAC PSMA1 MRPL42 U2SURP IPO8 DIAPH1 SMARCC1 MYH10 CAD CTSB TRAFD1 PSMD14 EEF1G PSMB5 RBM25 SLC25A10 P4HA1 HNRNPDL COPS6 TFG NOLC1 CCDC6 YBX1 ATP5ME TMSB10 EXOSC3 ATP5F1B PDGFA RPA3 TNRC6B TRAP1 MRPS2 PPFIA1 AP3B1 RBM26 RPL8 SSRP1 WARS1 SEC22B AZGP1 COLGALT1 RABEP1 SNX6 DDX21 ZRANB2 P4HB POLDIP2 ATP5F1A MDH2 ANXA8L1 SLIRP PHGDH HMGB1 LAMTOR5 PTS SERBP1 TARDBP MRPS23 RPS23 PPM1G MTHFD1 GANAB TCOF1 COX6B1 EIF3B PSMD6 ANP32A RPS27A PRDX1 HOMER2 CARS1 PFDN1 KATNAL1 WRNIP1 ACP1 SLC7A5 AKT2 SPIN3 PDCD5 CCAR2 RBM17 TRIP13 CHERP SND1 ZNF24 PRPF3 DSP ARL6IP4 CLNS1A POLR2H NONO HNRNPC NPM3 CTSC CCT6A RPL5 CALU MCTS1 RPL15 HSPB1 ACTB STIP1 RPL35 HSPA6 SART3 HSPA8 ADRM1 AMOT SNX2 SRP9 ACTN4 HNRNPK JUP GAPVD1 COPA RB1CC1 SEMA4C CDC73 TARS1 CD2BP2 MRPS21 RCN2 SBF1 SDF4 MGA SLAIN2 QKI S100A7 SNRPB2 RPS7 PKM S100A8 RPL24 CDC37 DNAJC10 HYOU1 ARG1 HAT1 GSN PPP6C EML4 RAD50 CPSF7 RPS12 NUP50 MAGED2 CBS PSPC1 CBX3 MLF2 FLNC QPRT NUDC MRPS18B EDC3 CIBAR1 SRP14 TGM1 PSMD12 CWC27 SNX5 RBBP4 PCMT1 TAF4 PABPC1 PRMT1 PGK1 GAPDH EEF2 ACTG1 SPIN1 RARS1 PHAX SF1 DNAJA2 RPS3 EAPP MRPL15 NARS1 NUP62 ADSL PSMB4 RPS11 TUBB2B EIF3D PFN1 RTCB MRPS34 NTPCR PDIA3 SNRNP40 GEMIN5 PTPN11 NCBP1 FUBP1 KIF11 OTUD4 MRPS28 RPL11 CDKN2A RPL14 LETM1 TRIM28 EIF5B EIF3H PFN2 KRT9 IK MTHFD1L IGF1R STMN1 RPL17 PHB2 VPS4A CALML5 MAP4 CKB HSP90AB1 SGTA SPINDOC COPS2 EIF5 TAB3 MEPCE GLUL SUB1 MTHFD2 ABLIM1 SF3B1 CREG1 TUBB4A PCNA HSPA4 COPB2 ARHGAP21 LDHB CSNK2A2 MARCKSL1 OTUB1 CTR9 SMU1 TUBB8 ANXA2 CNBP RAF1 VCP EIF4E2 SMC1A HNRNPH2 SHMT2 RPS24 PPIB SLAIN1 RCC2 TARS2 ALYREF WDR5 PSMA6 AIFM1 PRKCSH EIF4G1 SERPINB3 NCOR1 RPS20 EPB41L3 TPP1 MCMBP DNAJB11 TUBB CSE1L SNRPA1 LUC7L2 DIABLO VIM ERH VARS1 PRKAR2A HERC1 CMSS1 KCTD5 LSM5 SLITRK5 ACTR1B PSMD7 EMD FUS CDK1 SLC25A3 GNS DPY30 GCDH MTMR14 YWHAB LRRFIP1 RAB3GAP2 PSMC6 POGLUT3 TFAM MAZ DOCK7 DDX39A DIS3 LRP1 RAB3IL1 PFKFB4 KPNA2 SSNA1 HNRNPM RPS18 PRPF4 MRPS31 MCM4 COPRS ATAD3B LONP1 AMPD2 EIF3L FLNB KRT2 UBAP2L XRCC5 COPG1 ATP6V1A NAP1L4 RPAP3 HUWE1 MAX USO1 SRSF6 TBC1D15 KRT17 RPS28 SNRPD1 XPO1 COPG2 RUVBL1 EIF3F CAPZB CCT2 FARSA HNRNPL PHF5A TCERG1 MSH6 HCFC1 GPS1 NEK9 RPS21 SKA1 USP7 TRMT10C RBM3 MRPL49 TACC3 CCDC47 MRPS7 CNN3 SRRM2 DDX17 PSMB2 ERC1 DNAH2 EPRS1 RNF40 HDGF LYZ KRT8 PSME3 RPL26 HNRNPUL1 DSC3 ALDH5A1 G3BP1 ELP1 MCCC2 CALML3 DDX42 RPS14 ANKFY1 MAP1B YWHAH GRPEL1 MAPRE1 HNRNPA3 SEC23IP FLNA DHX15 IVNS1ABP ABCE1 PPP1CA BABAM1 CFAP119 TMPO SCYL2 PRPS1 NUCLEOLIN HOMER1 YTHDF2 WDR77 AKAP12 SRSF11 NAP1L1 MRPS11 MIF WDR26 KIF5B SF3A2 TMOD3 KCTD17 PTCD3 PSMC3 NCKAP1 PPDPFL DDX1 SPTBN1 TRAPPC3 AARS1 HSPE1 ZW10 FRYL PARP1 RPL9 CDA RNF113A KHSRP PCBP2 RPL37 PABPN1 ETF1 HDAC8 ALDH1B1 SATB2 MRPS12 KRT79 UBE2O RPL19 RANBP9 PRDX3 PELO STUB1 RPS2 PFKFB3 UBA1 RPN1 PFKL DDX46 PSMD2 LSM12 PRPF6 ACTN1 KIF4A YARS1 REPS1 STK38L HNRNPA1 WDHD1 PSMD8 CAPRIN1 PPP4R2 NPM1 HADHB ABRAXAS2 GPI TRIP6 PNPO RBX1 DCTN5 ATXN3 LARP1 CCT3 BUB3 DDX3X ACAP2 THOC2 TUBA1C SF3B2 STOML2 TUBB4B RPS25 HDX PFDN2 SF3B5 SLC4A1AP CHCHD4 CIRBP ACADM MT-CO2 OAT GOLGA3 TCEAL1 ODR4 COPS4 SNRPA MAPK1 KRT6A ALDOA KPNA4 CCT5 PSMD13 SRSF3 PPIA SERPINH1 IKBKB DSG1 PSMA7 PLOD3 THRAP3 EEF1A2 ALDH18A1 CAPZA2 FASN HSPA9 HNRNPA2B1 MRPS27 CHD1 NT5DC2 KCTD12 EPB41L2 DCAF7 KLC1 GET4 CKAP4 POF1B KARS1 IRF9 PSMB6 SYNCRIP MRPL12 SKIC8 STK38 HRNR RPS4X PPM1A HNRNPF SF3A1 SLC25A6 SNRNP200 RPL23 CAPZA1 MAPK6 PSMB7 PPP2R2A EEF1B2 DCTN3 HAUS1 ZYX RABL6 HNRNPAB PSMC2 DNAJA1 DCTN2 VPS35 KRT14 PRPF31 MCM6 SLC3A2 TKT HSPBP1 BCLAF1 SF3A3 PPIL4 GRWD1 EEF1D OGT EIF3A HSP90B1 FIP1L1 DBNL LMNA EIF1AX BAG5 CNNM4 GID8 PSMD1 PSMD4 KPRP PAF1 GART HNRNPH1 UQCRC1 GTF2I FHL1 TLN1 CAMSAP3 SNRPD2 KPNA6 ALDH1L2 MAT2A YWHAQ SRPRB BAG2 JAK1 DHX40 KHDRBS1 UQCRH POLR2B NUP155 PRKACA ATP2B3 ALG13 HNRNPA0 CKAP5 PRKDC RPS17 LARP7 RBM10 CYFIP1 AP3D1 SCO1 SRP68 EPPK1 KRT15 CSTF1 RPS29 PSMD10 FABP5 NCAPH HSPA5 PRRC2A IMPDH2 PSMC4 KRT6B ANKRD28 SRRT SFN CCT7 PPP1R12A RPS10 CCNT1 PYCR2 GMPS TUBB2A SF3B6 SMCHD1 CD2AP KCTD2 DHX9 BRK1 TPI1 RPS15A CSNK2A1 NCAPD2 TMED9 POLR2E DSTN TBC1D4 HDAC6 CSNK2B PTBP1 NDUFA8 PPM1B RAN EIF4A1 HADHA ALB SPAG9 CANX PSMC5 KPNB1 HSD17B10 ST13 RPS6 PRPF40A BOLA2 HDAC2 GPN1 TUFM PPP6R3 EFTUD2 SLC25A1 PTMA MCM3 SNRPE LRPPRC NT5C2 DENR HSPA1L SPTLC1 USP15 YWHAE RNH1 RACK1 RPS27 LGALS7 PFDN6 POLR2C RPS27L RPL12 HNRNPD PUF60 VASP BCKDHA PPA1 CTNNB1 IRS4 TAB1 COPS8 SMC2 PSMA5 CCT4 PKP1 RANBP1 TXLNA RPL29 MRPS22 PSMC1 EPB41 AKAP8L VBP1 TECR PRPSAP2 SUPT16H MCM2 MRPS9 KRT23 SMC4 CDK9 STRAP PSMA4 SDHB CKMT1A SDF2L1 RPLP2 PBK RPS16 PYCR1 SNX1 DYNC1I2 COPE IPO5 DDB1 MRPS14 SLK PHF6 WTAP AHCY CHD4 PSMB3 RPL10 HSPH1 FLG STAM DHX38 GLYR1 HINT1 RPS9 MAP3K7 ATP6V1G1 PSMB1 GSTP1 GRIPAP1 CASP14 TPM3 GSDMA PRPF8 SF3B3 TTC28 SEC13 HSPD1 MYL6 TIMM8A SNW1 IGF2BP1 OBI1 HDAC1 NUDT21 ZNF629 ENAH RPL23A ENO1 WAPL PSMD9 EIF4E HNRNPR YWHAZ CCAR1 MCM5 SNAP29 WDR4 MLLT11 CTSV CEP128 HSP90AA1 CAMK2D CTTN TUBB6 RPSA CAP1 FLII RPS8 C1QBP NSRP1 NSFL1C FN3KRP USP11 SRP72 DCTN1 CTPS1 KRT1 TXNDC5 EIF1 TXLNG E2F7 MTA2 CPSF6 RAD21 COPZ1 RPL27A GATAD2B
